Paper: PMC12689692
Source: Rummagene, which extracts columns of genes from supplementary tables. Genes are given as human symbols even where the study used another organism, and not in the table's order.

Column: 439_2025_Article_2776.nxml-Table_2-Gene
Genes (40): ABCA1, ABCB4, ABCC6, AGL, ALDOB, ATP7B, CLDN1, COG4, CYP21A2, DDX41, DLD, ETFDH, FAH, FARSA, FBP1, G6PC1, GALT, GBA1, GBE1, GLB1, GPD1, HBB, HMGCS2, IL18BP, LIPA, MEFV, NAGLU, NPC1, PGM1, PHKA2, PHKB, PHKG2, PYGL, RNF220, SLC17A5, SLC22A5, SLC2A2, SLC37A4, SMPD1, WDR19

Column: 439_2025_Article_2776.nxml-Table_3-Gene
Genes (34): ABCB11, ABCB4, ADK, ATP8B1, CFTR, CLDN1, CPT1A, CYP21A2, DCDC2, DNAAF1, DYNC2H1, ERCC4, GALT, HNF1A, HNF4A, HSD3B7, JAG1, KIF12, MPV17, MYO5B, NEK8, NOTCH2, NPC1, SCYL1, SERPINA1, SLC25A13, SMPD1, SPTB, TFAM, TJP2, USP53, VIPAS39, YARS1, ZFYVE19

Column: 439_2025_2776_MOESM1_ESM.docx-1-Gene
Genes (70): ABCB11, ABCB4, ABCC2, ABCC6, ADK, AGL, ALDOB, ATP7B, ATP8B1, CFTR, CLDN1, COG4, CPT1A, DCDC2, DDX41, DGUOK, DLD, DNAAF1, DYNC2H1, ERCC4, ETFDH, FAH, FARSA, FBP1, G6PC1, GALT, GBA1, GBE1, GLB1, GPD1, HBB, HMGCS2, HNF1A, HNF4A, HSD3B7, IL18BP, JAG1, KIF12, LIPA, MEFV, MPV17, MYO5B, NAGLU, NEK8, NOTCH2, NPC1, PGM1, PHKA2, PHKB, PHKG2, POLG, PYGL, RNF220, SCYL1, SERPINA1, SLC17A5, SLC22A5, SLC25A13, SLC2A2, SLC37A4, SMPD1, SPTB, TFAM, TJP2, UGT1A1, USP53, VIPAS39, WDR19, YARS1, ZFYVE19
